Paper: PMC12583448
Gene lists read by software from the paper's tables and supplementary files (Rummagene). Names were converted to human gene symbols, whatever the organism studied; row order is not kept.

Column: 41419_2025_8053_MOESM10_ESM.xlsx-Sheet1-Table_1_FPKM_of_TOP_8_DEGs_in_sham_and_UAC_groups
Genes (8): USP54 HERC1 DTX3L USP32 TRIM59 USP1 USP15 USP37

Column: 41419_2025_8053_MOESM14_ESM.xlsx-Sheet1-Table_5_PCR_primers_used_in_the_study
Genes (15): COL2A1 HERC1 BAX USP54 USP15 TRIM59 PKM IL1B GAPDH MMP13 USP1 ACAN USP37 DTX3L USP32
